Paper: PMC4628271
Gene lists read by software from the paper's tables and supplementary files (Rummagene). Names were converted to human gene symbols, whatever the organism studied; row order is not kept.

Column: 12974_2015_Article_416.nxml--Unnamed_0
Caption: and the mesenteric lymph nodes were dissected a day after behavior assessments for experiments **1**  List of primers that were used in qRT-PCRGAPDHBDNFIDOKAT2KMO5-HT1A5-HT2AGATA3TBX21FOXP3RORγIL-1βIL-4IL-6IL-10IL-13IL-17IFN-γTNF-αCD200RCD206CX3CR1NOX2
Genes (17): AADAT BDNF CD200R1 CX3CR1 CYBB FOXP3 GAPDH GATA3 IDO1 IL10 IL13 IL17A IL4 IL6 KMO MRC1 TBX21
